Paper: PMC4053449
Gene lists read by software from the paper's tables and supplementary files (Rummagene). Names were converted to human gene symbols, whatever the organism studied; row order is not kept.

Column: pone.0099306.s006.docx-0-Genes; pone.0099306.pdf-1-Unnamed_0; pone.0099306.s004.docx-0-Genes; pone.0099306.s005.docx-0-Genes
Caption: Tables S1–**4**  Missense mutation frequencies (including coding silent/deletion/insertion) of 45 genes (737 loci) of 105 female breast cancer patients according to AJCC Cancer Staging. (DOCX)  Click here for additional data file
Genes (45): GNAS ABL1 PTEN ERBB4 SRC NPM1 FGFR2 FGFR3 KDR APC NOTCH1 ATM PDGFRA CTNNB1 FBXW7 TP53 BRAF VHL MPL MLH1 HNF1A MET ALK ERBB2 NRAS AKT1 SMAD4 RB1 FLT3 FGFR1 SMARCB1 SMO PTPN11 JAK3 HRAS CDKN2A PIK3CA CDH1 EGFR RET KIT STK11 KRAS CSF1R IDH1

Column: pone.0099306.s003.docx-0-Genes
Caption: **Tables S1**  Mutations (including missense point mutations/deletion/insertion) frequencies in 45 genes (737 loci) in 105 HER2+ and HER2− breast cancer patients. The p-value of Fisher’s exact of PIK3CA in HER2+ and HER2− is 0.59. The p-value of Fisher’s exact of TP53 in HER2+ and HER2− is 0.07.(DOCX)  Click here for additional data file
Genes (43): SRC GNAS MET NOTCH1 SMAD4 HRAS STK11 KIT ABL1 FGFR3 PIK3CA NRAS MLH1 RET CTNNB1 ALK NPM1 FBXW7 PDGFRA AKT1 IDH1 PTPN11 CSF1R KRAS FGFR1 ATM MPL JAK3 ERBB2 EGFR RB1 FGFR2 APC FLT3 BRAF SMARCB1 VHL PTEN KDR TP53 ERBB4 CDH1 SMO
